Paper: PMC9303316
Gene lists read by software from the paper's tables and supplementary files (Rummagene). Names were converted to human gene symbols, whatever the organism studied; row order is not kept.

Column: BCP-88-2875-s002.xlsx-7_eQTL_ass_IL6_region-gene
Caption: A full list of the datasets used for this analysis is provided in Table **S1**  Table S1 List of outcomes Table S2 List of instruments Table S3 Results from main IL6 instrument Table S4 Results from eQTL filtered IL6 instrument Table S5 Results from main IL6R instrument Table S6 Results from eQTL filtered IL6R instrument Table S7 eQTL associations for IL6 variants Table S8 eQTL associations for IL6R variants  Click here for additional data file
Genes (19): STEAP1B, CDH4, RGS1, HYCC1, KLHL7, LYRM2, HMBS, IL6, CDCA7L, SFRP1, RAPGEF5, CCDC126, CNTROB, SET, NMUR2, PLPP3, TOMM7, NUP42, LRRC45

Column: BCP-88-2875-s002.xlsx-8_eQTL_ass_IL6R_region-gene
Genes (105): RHOU, CTSA, CLU, TPP1, NUP210L, CLN3, TDRD10, JTB, ASGR2, SPRY2, HTRA1, SPI1, MFSD1, S100A6, SNAPIN, SHE, S100A13, MS4A4A, ADAR, ATAT1, DENND4B, SPPL2A, ATP8B2, LTAP1, SHC1, COL9A2, NHP2, F13A1, S100A5, VCAN, BLVRA, NDRG3, S100A1, CREB3L4, ALDH1A1, CHCHD5, NCOA3, DEGS1, AQP10, BMF, PLEKHO2, SLC66A3, ADAM15, KCNE3, SLC39A1, FLVCR2, ABCA12, HOGA1, PBXIP1, HCN3, S100A2, FDPS, CHTOP, PDXK, CHRNB2, CBFB, HAX1, ENTREP3, MED17, S100A4, RAB13, SCAMP3, OR52I2, OR10W1, GJB5, PDE8A, CCNY, UBAP2L, TMEM254, FLT3, MARCO, USP3, PLBD1, ASGR1, DPM3, IL6R, GPBAR1, SETD2, S100A3, CD44, ADORA2B, TRIM46, MAP3K6, APCDD1, TNIP1, MAPRE2, HOXD12, ITGA2B, S100A14, RUSC1, UBE2Q1, TPM3, TTC7A, NRG1, SACK1D, SMPDL3A, SLC16A12, DPH2, PATE2, BEX3, INTS3, KRTCAP2, ZNF385A, PEA15, NT5C
